Gene lists read by software from the paper's tables and supplementary files (Rummagene). Names were converted to human gene symbols, whatever the organism studied; row order is not kept.

Genes (127): ACOT1, ACTN1, ACTN4, ADAR, ADO, AKR1B1, AKR1C2, AKR1C3, ANKRD54, ANXA11, AP2A2, APOO, AURKB, BAK1, CASP14, CAVIN1, CCAR1, CCNA2, CCNB1, CCNB2, CHAF1A, CHCHD3, CHP1, CKAP4, CNKSR2, CTSZ, CYRIB, DDX17, DDX5, DLST, DSP, DYNLT1, EEA1, EIF1AX, EIF2S3, EPPK1, ERH, EXOSC6, G3BP2, GAL3ST4, GNAT1, GPT2, GSTP1, H1-2, H1-4, HEXIM1, HLA-A, HLA-B, HNRNPA0, HNRNPC, HNRNPDL, HSPH1, IBA57, IMMT, IRF2BP1, ITGA5, KIF11, LGALS3, LMNA, LPCAT1, MAPK1, METTL13, MKI67, MORF4L2, MTX2, NCOA5, NDUFAF2, NOC3L, NONO, NUP35, NUP93, OAT, PC, PCBD1, PFN2, PITPNB, PKN1, PLEC, PLIN2, PPP3CA, PRDX4, PSMD8, PTRH2, RAB3GAP2, RABIF, RANBP1, RBBP7, RBM3, RBM39, RBM4, RMDN3, RNPEP, RPA1, RPS6KA3, RRP1, RTN4, S100A16, SAMM50, SH3KBP1, SPTAN1, SPTBN1, SRSF1, SRSF2, SUPT6H, SYAP1, SYNCRIP, TAF9, TERF2IP, TES, TJP1, TMEM174, TOMM22, TOMM34, TOP2A, TRAPPC8, TTLL12, TXLNG, UBE2C, UPF1, VAT1, VDAC2, VIM, XPNPEP3, YBX3, YWHAE, ZC3HAV1, ZNF428
Column: pone.0058456.s006.xls-1_Increase_in_G2-Unnamed_1
Caption: These ratios, as well as the log2 transformations, are reported in Tables S1 and **S2**  Combined protein IDs and quantitation ratios for the S to G2 dataset. (XLS)  Click here for additional data file

Genes (119): AARSD1, ACADVL, ACTA2, ACTG2, AIMP2, AK2, ALAD, ALPI, APOL2, ATG3, ATP5F1C, ATP5IF1, AZGP1, BABAM2, BKGD, C1orf52, CD44, CDC42EP4, CFDP1, CLPB, COX20, CPOX, CSTA, CTSD, CTU2, DAB2, DCD, DMD, DNAJC1, DNAJC4, DPP7, DUSP12, EARS2, FABP3, FKBP2, FKBP5, FLYWCH2, FTL, GALNT16, GDA, GEMIN6, GOLGB1, H2AC11, H4C1, HCCS, HINT2, HMGN3, HMGN5, IFIT2, IPO7, ISY1, JPT1, KIF4B, KLHL40, KPRP, L1CAM, LACTB2, LARP1, LCN1, LYZ, MGAT1, MIX23, MORF4L1, MRPL43, MYT1L, NAP1L4, NAPG, NCKAP5, NDUFA7, NDUFA9, NDUFS6, NIT2, NR2C2AP, PCNP, PDCD4, PDCD6IP, PDLIM2, PFDN4, PHPT1, PIP, PODXL, POLD2, PPIL3, PPP2CA, PRDX5, PRSS21, PRSS3, PSAP, PTGR1, PUDP, RAB9A, RARS1, RPL32, RPS27L, RRM1, S100A7, S100A8, S100A9, SF3A3, SIRT1, SKP1, SLC1A5, SLC25A34, SLC25A6, SPAG7, SRP72, STOM, SURF2, SYNE2, TFG, THAP2, TRAPPC5, TTC21B, UBAP2, UBE2D3, UMPS, USP10, WDR5, ZBTB21
Column: pone.0058456.s006.xls-2_Decrease_in_G2-Unnamed_1

Genes (1371): AAMP, AAR2, AARS1, AARS2, AASDHPPT, ABCA1, ABCF1, ABHD14B, ABRACL, ABRAXAS2, ACAA2, ACLY, ACO2, ACOT13, ACOT2, ACP1, ACTB, ACTBL2, ACTG1, ACTL6A, ACTR10, ACTR1A, ACTR3, ADI1, ADK, ADPRS, ADRM1, ADSL, ADSS2, AGA, AHCY, AHNAK, AIMP1, AIP, AK1, AKAP17A, AKR1A1, AKR1C1, AKR7A2, AKT1S1, ALCAM, ALDH16A1, ALDH1A2, ALDH1B1, ALDH2, ALDH3A1, ALDH3A2, ALDH5A1, ALDH6A1, ALDH7A1, ALDH9A1, ALDOA, ALDOC, ALKAL2, ALYREF, AMPD2, AMT, ANP32A, ANP32B, ANP32E, ANXA1, ANXA2, ANXA3, ANXA4, ANXA5, ANXA8, AP1B1, AP2A1, AP2B1, APC2, APEX1, API5, APMAP, APRT, ARF3, ARF4, ARHGDIA, ARHGEF2, ARPC3, ARPC4, ARPC5, ARPC5L, ASNS, ASS1, ATAD3A, ATIC, ATL3, ATP11A, ATP13A1, ATP1A1, ATP1B1, ATP5F1A, ATP5F1B, ATP5F1D, ATP5ME, ATP5MF, ATP5MG, ATP5PB, ATP5PO, ATP6V1B2, ATP6V1E1, ATP6V1H, ATXN10, ATXN2L, AVIL, B2M, B4GALT1, B4GALT5, BABAM1, BAG2, BAG6, BASP1, BAX, BCAP31, BCAT1, BID, BLOC1S2, BLTP2, BLVRB, BOLA2, BROX, BSG, BST2, BTF3, BUD31, BYSL, BZW1, BZW2, C11orf68, C12orf57, C1QBP, C1orf174, CACYBP, CAD, CALD1, CALM1, CALR, CALU, CAND1, CANX, CAP1, CAPG, CAPRIN1, CAPZA1, CAPZA2, CAPZB, CARS2, CASP3, CASP7, CAST, CAVIN3, CBR1, CBS, CBX3, CBX8, CC2D1A, CCAR2, CCDC102A, CCDC124, CCDC174, CCDC40, CCDC43, CCDC47, CCDC50, CCDC59, CCT2, CCT3, CCT4, CCT5, CCT6A, CCT7, CCT8, CD2BP2, CDC34, CDC37, CDC37L1, CDC42EP1, CDC5L, CDC73, CDK1, CDK12, CDK2, CDK3, CDK6, CDK7, CDK9, CDKN2A, CDKN2C, CDV3, CEP55, CFL1, CFL2, CHAC2, CHEK1, CHLSN, CHMP4B, CIAO2B, CIAPIN1, CIRBP, CISD1, CISD2, CKAP5, CKB, CKS1B, CLIC1, CLIC4, CLIP1, CLNS1A, CLPP, CLTA, CLTB, CLTC, CMBL, CMC1, CMPK1, CNBP, CNDP2, CNN2, CNOT12, CNPY2, CNPY3, COA3, COASY, COL4A2, COPA, COPB1, COPE, COPG1, COPRS, COPS3, COPS4, COPS5, COPZ1, COQ6, COQ9, COTL1, COX4I1, COX5A, COX5B, COX6B1, COX6C, COX7A2, COX7A2L, COXFA4, CPS1, CPSF6, CPT1A, CRIP1, CRIP2, CRK, CRYZ, CS, CSDE1, CSE1L, CSNK1A1, CSNK2B, CSTB, CSTF2, CTNNA1, CTNNA2, CTSB, CUTA, CWC15, CYC1, CYCS, CYP51A1, CZIB, DAD1, DAG1, DAP, DARS1, DAZAP1, DBI, DBNL, DCPS, DCTN1, DCTN2, DCTPP1, DCUN1D5, DCXR, DDAH1, DDOST, DDRGK1, DDT, DDX1, DDX21, DDX23, DDX24, DDX42, DECR1, DEK, DENR, DFFA, DHX9, DIAPH1, DIDO1, DLD, DNAJA1, DNAJA2, DNAJA3, DNAJB1, DNAJB4, DNAJB6, DNAJC2, DNAJC3, DNAJC7, DNAJC8, DNAJC9, DNASE2, DNM1, DPF2, DPM3, DPY30, DPYSL2, DRG1, DSTN, DTD1, DTYMK, DUS1L, DUT, DYNC1I2, DYNC1LI2, DYNLL1, DYNLRB2, ECE1, ECH1, ECPAS, ECT2, EDF1, EEF1A1, EEF1B2, EEF1D, EEF1E1, EEF1G, EEF2, EFHD2, EFTUD2, EGFR, EIF1, EIF2B1, EIF2B3, EIF2B5, EIF2S1, EIF2S2, EIF3A, EIF3B, EIF3C, EIF3F, EIF3G, EIF3H, EIF3I, EIF3J, EIF3K, EIF3M, EIF4A1, EIF4A2, EIF4A3, EIF4B, EIF4EBP1, EIF4G1, EIF4H, EIF5, EIF5A, EIF5B, EIPR1, ELOB, ELOC, ELP5, EMD, EMG1, ENO1, ENY2, EPB41L2, EPRS1, ERCC1, ERLIN1, ERO1A, ERP29, ERP44, ESD, ETFA, ETFB, EWSR1, EXOC4, EXOSC2, EXOSC3, EZR, FAF2, FAM120A, FAM162A, FAM50A, FARS2, FARSA, FARSB, FASN, FAU, FBXW7, FDPS, FEN1, FGF2, FGFR2, FH, FIGNL1, FIS1, FKBP14, FKBP1A, FKBP3, FKBP4, FKBP8, FLNA, FLNB, FOXK1, FSCN1, FTH1, FUBP1, FUBP3, FUS, G3BP1, G6PD, GALK1, GALNT14, GANAB, GAPDH, GART, GATD3, GCN1, GCSH, GDI2, GEMIN6, GFUS, GIGYF2, GINS3, GINS4, GIPC1, GLO1, GLOD4, GLRX, GLRX5, GLS, GLUD1, GMNN, GNAI2, GNB2, GNL1, GOLIM4, GOSR2, GOT1, GOT2, GPI, GPS1, GRB2, GRHPR, GRPEL1, GRSF1, GRWD1, GSE1, GSK3B, GSR, GSS, GSTK1, GSTM3, GSTO1, GTF2A1, GTF2F1, GTF2I, H1-10, H2AZ1, H2BC12, H3C1, HADH, HADHA, HADHB, HARS1, HAS1, HAT1, HDDC2, HDGF, HDGFL2, HDLBP, HEATR6, HEBP1, HGS, HIBADH, HIBCH, HIF1AN, HINT1, HK1, HK2, HLA-A, HLA-B, HMBS, HMG20B, HMGA1, HMGB1, HMGB2, HMGB3, HMGCS1, HMOX2, HNRNPA1, HNRNPA2B1, HNRNPA3, HNRNPAB, HNRNPD, HNRNPF, HNRNPH1, HNRNPH2, HNRNPH3, HNRNPK, HNRNPL, HNRNPM, HNRNPR, HNRNPU, HP1BP3, HPDL, HSD17B10, HSD17B4, HSDL2, HSP90AA1, HSP90AB1, HSP90B1, HSPA14, HSPA1A, HSPA4, HSPA4L, HSPA5, HSPA8, HSPA9, HSPB1, HSPB8, HSPD1, HSPE1, HTATSF1, HTRA2, HUWE1, HYOU1, IARS1, IARS2, ICAM1, IDH1, IDH3A, IFIT1, IGBP1, ILF2, ILKAP, IMPDH1, IMPDH2, INF2, INO80D, INPPL1, INTS3, IPO11, IPO4, IPO5, IPO9, IQGAP1, ISG15, ITGAD, ITGB1, KARS1, KHDRBS1, KHSRP, KIF2C, KIF5B, KPNA2, KPNA3, KPNA4, KPNB1, KRTAP3-3, KTN1, KYNU, LAMP1, LAMP2, LAMTOR1, LAMTOR4, LANCL1, LAP3, LARS1, LASP1, LDHA, LDHB, LETM1, LGALS1, LGMN, LGTN, LHX2, LHX8, LIN7C, LMAN1, LMAN2, LMO7, LONP1, LRPPRC, LRRC37A3, LRRC57, LRRC59, LRRC75A, LRRFIP1, LRRFIP2, LSM12, LSM3, LSM4, LSM5, LUC7L2, LYAR, LYPLA1, LYPLA2, LZTFL1, MACC1, MAD2L1, MADD, MAGED2, MAGOH, MAGOHB, MALSU1, MAP2K1, MAP2K2, MAP4, MAP7D1, MAPK3, MAPRE1, MAPRE2, MARCKS, MARCKSL1, MAT2A, MAT2B, MATR3, MBNL1, MCM2, MCM3, MCM5, MCM6, MCM7, MCMBP, MDH1, MDH2, MED4, METAP2, METTL1, METTL18, MIF, MLKL, MMAB, MOB1B, MOB4, MPST, MPZL1, MRI1, MRM1, MROH2B, MRPL12, MRPL13, MRPL14, MRPL17, MRPL23, MRPL39, MRPL4, MRPL41, MRPL49, MRPL9, MRPS14, MRPS16, MRPS17, MRPS18B, MRPS22, MRPS28, MRPS31, MRPS5, MRPS6, MRPS7, MRPS9, MRRF, MSH2, MSN, MT2A, MTAP, MTCH2, MTDH, MTHFD1, MTHFD1L, MTHFD2, MTPN, MYBBP1A, MYDGF, MYG1, MYH15, MYH9, MYL12B, MYL6, MYO1E, MYOF, NAA38, NAA50, NACA, NAGK, NAMPT, NANS, NAP1L1, NAPA, NAPRT, NASP, NAXE, NBEAL2, NCAPD2, NCAPG, NCAPH2, NCSTN, NDRG1, NDUFA13, NDUFA2, NDUFA5, NDUFAB1, NDUFB1, NDUFB11, NDUFB4, NDUFB6, NDUFB9, NDUFS1, NDUFV2, NEDD8, NFS1, NGDN, NHERF1, NIFK, NIPSNAP2, NME1, NME2, NMT1, NNT, NOLC1, NPEPPS, NPM1, NPM3, NQO1, NQO2, NRDC, NSDHL, NSFL1C, NSMCE3, NSUN2, NT5DC1, NTMT1, NUBP1, NUCB1, NUCKS1, NUCLEOLIN, NUDC, NUDT1, NUDT21, NUDT5, NUFIP2, NUMA1, NUP107, NUP50, NUTF2, OAS3, OCIAD1, OGA, OGDH, OGFR, OGT, OLA1, ORC6, OSGEP, OTUB1, OTULIN, OXCT1, P4HB, PA2G4, PABPC1, PABPC3, PABPC4, PABPN1, PACSIN3, PAFAH1B3, PAICS, PAIP1, PAK2, PALLD, PAM16, PARK7, PARP1, PAWR, PBK, PBXIP1, PCBP1, PCBP2, PCK2, PCLAF, PCMT1, PCNA, PCYOX1, PDAP1, PDCD5, PDCD6, PDE3A, PDF, PDHA1, PDHB, PDIA3, PDIA4, PDIA5, PDIA6, PDLIM1, PDLIM5, PDLIM7, PDS5A, PDXK, PEBP1, PELP1, PEPD, PEX19, PFAS, PFDN1, PFDN2, PFDN5, PFKFB2, PFKP, PFN1, PGAM1, PGD, PGK1, PGLS, PGM1, PGP, PGRMC1, PHACTR4, PHB1, PHB2, PHF5A, PHGDH, PIH1D1, PIN1, PIN4, PITHD1, PKM, PLA2G4A, PLD3, PLIN3, PLXNB2, PMPCA, PMPCB, PNP, POLB, POLDIP2, POLR1A, POLR1C, POLR1E, POLR1G, POLR2B, POLR2C, POLR2E, POLR2H, PON2, POTEE, POU1F1, PPA1, PPAT, PPIA, PPIB, PPID, PPIF, PPIH, PPIL1, PPM1F, PPM1G, PPME1, PPP1CA, PPP1CB, PPP1CC, PPP1R13L, PPP1R18, PPP1R2, PPP2R1A, PPP2R1B, PPP2R5E, PPP5C, PPT1, PQBP1, PRAF2, PRDX1, PRDX2, PRDX3, PRDX6, PRIM2, PRKAR1A, PRKAR2A, PRKCSH, PRKDC, PROSER3, PRPF19, PRRC1, PRRC2C, PSAT1, PSIP1, PSMA1, PSMA2, PSMA3, PSMA6, PSMB1, PSMB2, PSMB3, PSMB4, PSMB6, PSMC1, PSMC2, PSMC5, PSMD1, PSMD10, PSMD11, PSMD14, PSMD2, PSMD4, PSMD5, PSMD7, PSMD9, PSME1, PSME3, PSMG1, PSMG4, PSTPIP2, PTBP1, PTGES3, PTMA, PTMS, PTPA, PTRHD1, PURB, PYCR1, PYCR2, QDPR, QKI, RAB10, RAB11A, RAB11B, RAB14, RAB1A, RAB21, RAB2A, RAB4A, RAB5A, RAB5C, RAB6A, RAB7A, RAB8A, RABGGTB, RAC1, RACK1, RAD23A, RAD23B, RAE1, RAN, RANGAP1, RAP1GDS1, RAVER1, RBBP4, RBM10, RBM26, RBM28, RBX1, RCC1, RCC2, RCN1, RDH13, REEP5, REXO2, RFC3, RFC4, RFC5, RHOA, RHOB, RHOC, RIDA, RING1, RMDN1, RNASEH2A, RNASEH2B, RNF126, RNF20, RNF40, RNH1, RNMT, ROCK2, RPA3, RPL10, RPL10A, RPL11, RPL12, RPL13, RPL13A, RPL14, RPL15, RPL17, RPL18, RPL18A, RPL19, RPL21, RPL22, RPL23, RPL23A, RPL24, RPL26, RPL27, RPL27A, RPL28, RPL29, RPL3, RPL30, RPL31, RPL34, RPL35, RPL35A, RPL36, RPL36A, RPL38, RPL4, RPL6, RPL7, RPL7A, RPL8, RPL9, RPLP0, RPLP2, RPP14, RPP38, RPRD1A, RPRD1B, RPS10, RPS11, RPS12, RPS13, RPS14, RPS15, RPS15A, RPS16, RPS17, RPS18, RPS19, RPS2, RPS20, RPS21, RPS24, RPS25, RPS26, RPS27, RPS27A, RPS28, RPS29, RPS3, RPS3A, RPS4X, RPS5, RPS6, RPS7, RPS8, RPS9, RPSA, RRAS, RRBP1, RRM2, RRP12, RTCB, RTF2, RTN3, RTRAF, RUFY1, RUVBL1, RUVBL2, S100A10, S100A11, S100A13, S100A4, S100A6, S100P, SAE1, SAR1A, SAR1B, SARNP, SART3, SCCPDH, SCP2, SCPEP1, SDE2, SDF2, SDSL, SEC11A, SEC13, SEC16A, SEC22B, SEC24C, SEC61G, SELENBP1, SEPTIN11, SEPTIN7, SEPTIN8, SERBP1, SERPINB1, SERPINB6, SERPINH1, SET, SF1, SF3A1, SF3B1, SF3B2, SF3B4, SF3B5, SFN, SFPQ, SFXN1, SGTA, SH3BGRL, SH3GL1, SHC1, SHMT1, SHMT2, SLC25A11, SLC25A22, SLC25A24, SLC25A3, SLC25A5, SLC3A2, SLC4A1AP, SLC7A5, SLIRP, SMARCB1, SMARCC1, SMARCC2, SMARCE1, SMC1A, SMC2, SMC3, SMC4, SMN1, SMU1, SNAP23, SNCG, SND1, SNRPA, SNRPA1, SNRPB, SNRPD1, SNRPD2, SNRPD3, SNRPE, SNRPF, SNU13, SNX12, SNX3, SNX4, SNX5, SOD1, SORD, SPAG5, SPC24, SPCS2, SPTLC1, SQSTM1, SRA1, SRI, SRM, SRP14, SRP19, SRP54, SRPRB, SRRT, SRSF4, SRSF6, SRSF8, SRXN1, SSB, SSBP1, SSBP3, SSR1, SSR3, SSR4, SSRP1, SSU72, ST13, STIP1, STK24, STK26, STMN1, STOML2, STRAP, STRBP, STRN, STX10, STX12, STX16, SUB1, SUCLA2, SUCLG1, SUCLG2, SUGT1, SUMF2, SUMO1, SUMO3, SUPT16H, SYMPK, SYNGR2, TACC3, TAGLN2, TALDO1, TARDBP, TARS1, TBCA, TBCB, TBCC, TBCE, TCEA1, TCEAL4, TCERG1, TCOF1, TCP1, TDO2, TFAM, TFRC, THRAP3, THUMPD1, TIAL1, TIMCC, TIMM44, TIMM50, TIPRL, TJP2, TK1, TKT, TLN1, TMCO1, TMED10, TMED9, TMEM109, TMEM200A, TMEM230, TMEM258, TMPO, TMSB10, TMX1, TNPO1, TOMM20, TOX4, TP53BP1, TP53I3, TP53RK, TPD52L2, TPI1, TPM2, TPM3, TPM4, TPR, TPT1, TPX2, TRAPPC3, TRIB1, TRIM28, TRIP13, TRMT112, TSFM, TSG101, TSLIG3A, TSLIG3B, TSN, TSPO, TSR1, TTC1, TTN, TUBA1B, TUBA1C, TUBA4A, TUBB, TUBB2A, TUBB2B, TUBB3, TUBB4B, TUBB6, TUFM, TWF1, TWF2, TXN, TXNDC12, TXNDC17, TXNDC5, TXNL1, TXNRD1, TYMP, TYMS, U2AF1, UBA1, UBA2, UBAC1, UBAP2L, UBB, UBE2D2, UBE2E3, UBE2I, UBE2K, UBE2L3, UBE2M, UBE2N, UBE2T, UBE2V1, UBE2V2, UBL4A, UBL7, UBR7, UBXN1, UCHL5, UFD1, UGDH, UGP2, UNG, UQCR11, UQCRC1, UQCRC2, UQCRFS1, UQCRH, UQCRQ, UROD, USO1, USP13, USP5, UTP23, VAMP3, VAMP8, VAPB, VARS1, VASP, VBP1, VCL, VCP, VDAC1, VPS26A, VPS28, VTA1, WARS1, WARS2, WASF2, WBP11, WDR70, WDR77, XPO1, XPO5, XRCC1, XRCC4, XRCC5, XRCC6, XRN2, XTBD1, YARS1, YARS2, YBX1, YTHDF2, YTHDF3, YWHAB, YWHAG, YWHAH, YWHAQ, YWHAZ, ZC3H15, ZC3H18, ZC3H4, ZCCHC8, ZCWPW2, ZFHX3, ZNF207, ZNF598, ZNF622, ZNRF2, ZPR1, ZRANB2, ZWINT, ZYX
Column: pone.0058456.s006.xls-3_No_Change_in_G2-Unnamed_1

Genes (746): AAMP, AAR2, ABCA1, ABCF1, ACAA1, ACAA2, ACLY, ACOT2, ACTB, ACTG1, ACTR1A, ADK, ADRM1, ADSS2, AHCY, AIMP1, AIP, ALCAM, ALDH1A2, ALDH1B1, ALDH2, ALDH3A2, ALDH5A1, ALDH6A1, ALDOA, ALDOC, ALYREF, AMPD2, AMT, ANXA1, ANXA2, ANXA3, ANXA4, ANXA5, ANXA8, AP1B1, AP2A1, AP2B1, APC2, APEX1, API5, APMAP, APOBEC3H, ARF3, ARF4, ARPC3, ARPC4, ASNS, ASPG, ASS1, ATL3, ATP11A, ATP13A1, ATP1B1, ATP5ME, ATP5MG, ATP5PO, ATP6V1H, ATXN10, B4GALT1, B4GALT5, BAG2, BAG6, BASP1, BAX, BCAP31, BCAT1, BID, BLOC1S1, BLVRB, BOLA2, BROX, BST2, BUD31, BZW1, BZW2, C12orf57, C1QBP, C6orf58, CALR, CALU, CAND1, CAP1, CAPG, CAPZB, CARS2, CASP3, CASP7, CBR1, CBS, CBX3, CBX8, CCDC59, CCN6, CCT6A, CDC37, CDC42EP1, CDC5L, CDC73, CDK1, CDK12, CDK2, CDK6, CDK7, CDK9, CDV3, CEP55, CHAC2, CHEK1, CIRBP, CISD2, CKAP5, CKB, CKS1B, CLIC1, CLIC4, CLIP1, CLPP, CMBL, CNBP, CNDP2, CNN2, CNPY2, CNPY3, COASY, COPA, COPB1, COPE, COPG1, COPRS, COPS4, COPS5, COPZ1, COQ6, COQ9, COTL1, COX5A, COX5B, COX6C, CPSF6, CPT1A, CRIP1, CRIP2, CRK, CSDE1, CSE1L, CSN3, CSNK2B, CSTF2, CUTA, CWC15, CYCS, CYP51A1, DAD1, DAG1, DBNL, DCPS, DCTN1, DCTN2, DCUN1D5, DCXR, DDAH1, DDOST, DDRGK1, DDX1, DDX21, DDX23, DDX24, DDX42, DECR1, DEK, DENR, DFFA, DHX9, DIDO1, DLD, DNAJC3, DNAJC7, DNM2, DPF2, DPM3, DPY30, DRG1, DTD1, DUS1L, DUT, ECE1, ECH1, EDF1, EEF1A1, EEF1B2, EEF1D, EEF1G, EEF2, EFHD2, EGFR, EIF1, EIF3A, EIF3B, EIF3C, EIF3F, EIF3G, EIF3H, EIF3I, EIF3J, EIF3K, EIF3M, EIF4A1, EIPR1, ELOB, ELOC, ELP5, EMD, EMG1, ENY2, ERCC1, ERLIN1, ERO1A, ERP29, ERP44, ETFA, ETFB, EWSR1, EXOC4, FAF2, FAS, FBXW7, FDPS, FEN1, FGF2, FGFR2, FIS1, FKBP3, FKBP4, FKBP8, FLNA, FLNB, FOXK1, FSCN1, FUBP1, FUBP3, FUS, G3BP1, G6PD, GALK1, GALNT14, GANAB, GATD3, GCN1, GCSH, GIGYF2, GINS3, GINS4, GIPC1, GLOD4, GLRX5, GLS, GLUD1, GNAI2, GNL1, GOSR2, GRB2, GRHPR, GRSF1, GRWD1, GSE1, GSK3B, GSR, GSTK1, GSTM3, GSTO1, GTF2I, HADHA, HADHB, HAS1, HAT1, HDDC2, HDGF, HEBP1, HGS, HIBCH, HINT1, HK1, HK2, HMBS, HMGA1, HMGB1, HMGB2, HMGB3, HMGCS1, HMOX2, HNRNPD, HNRNPF, HNRNPK, HNRNPL, HNRNPM, HNRNPR, HNRNPU, HPDL, HSD17B10, HSDL2, HSPA14, HSPA5, HSPA8, HSPA9, HSPB1, HSPB8, HTRA2, HUWE1, HYOU1, ICAM1, IDH1, IDH3A, IFIT1, IGBP1, ILF2, ILKAP, INF2, INO80D, INPPL1, IPO11, IPO4, IPO5, IPO9, ISG15, KHSRP, KIF2C, KIF5B, KPNB1, KRTAP3-3, KTN1, KYNU, LAMP1, LAMP2, LAP3, LASP1, LDHA, LDHB, LETM1, LGMN, LHX2, LHX8, LIN7C, LMAN1, LMAN2, LMO7, LSM12, LSM3, LSM4, LSM5, LYAR, LZTFL1, MACC1, MADD, MAGOHB, MAP2K1, MAP4, MAT2B, MATR3, MBNL1, MCM2, MCM3, MCM5, MCM6, MCM7, MED4, MIF, MLKL, MMAB, MPZL1, MRI1, MRM1, MRPL39, MRPL4, MSH2, MT-CYB, MT2A, MTAP, MTCH2, MTDH, MTPN, MYG1, MYH15, MYH9, MYL6, MYO1E, MYOF, NAA38, NAA50, NACA, NAGK, NAMPT, NAP1L1, NASP, NBEAL2, NDUFS1, NEDD8, NFS1, NGDN, NME1, NME2, NMT1, NOLC1, NPM1, NPM3, NQO2, NRDC, NSDHL, NSUN2, NTMT1, NUBP1, NUCB1, NUCKS1, NUDC, NUDT21, NUDT5, NUFIP2, NUMA1, NUP50, NUTF2, OAS3, OGA, OGFR, OGT, OLA1, ORC6, OSGEP, OTUB1, OTULIN, P4HB, PA2G4, PABPN1, PAIP1, PAK2, PALLD, PAM16, PARK7, PARP1, PAWR, PBK, PBXIP1, PCBP1, PCBP2, PCLAF, PCNA, PCYOX1, PDCD5, PDCD6, PDE3A, PDHA1, PDIA3, PDIA4, PDIA5, PDIA6, PDS5A, PDXK, PEBP1, PELP1, PEPD, PEX19, PFDN1, PFDN2, PFDN5, PFKFB2, PGAM1, PGK1, PGP, PHB1, PHB2, PHF5A, PHGDH, PIN1, PIN4, PLIN3, PMPCB, POLR1E, POLR1G, POLR2B, POLR2C, PON2, POTEE, PPAT, PPIA, PPIB, PPID, PPIF, PPIH, PPIL1, PPM1F, PPM1G, PPME1, PPP1CA, PPP1CB, PPP1R13L, PPP1R2, PPP1R3A, PPP5C, PPT1, PQBP1, PRAF2, PRDX1, PRDX2, PRDX3, PRDX6, PRIM2, PRKDC, PRPF19, PRRC1, PSMC1, PSMD1, PSMD2, PSMD4, PSMD5, PSMD9, PSME1, PSME3, PSMG1, PSMG4, PTBP1, PTMA, PTMS, PURB, PYCR2, QDPR, QKI, RAB10, RAB11A, RAB14, RAB1A, RAB21, RAB2A, RAB4A, RAB5A, RAB5C, RAB6A, RAB7A, RAB8A, RAC1, RAD23A, RAN, RAP1GDS1, RBBP4, RBM10, RBM28, RBX1, RCC1, RCC2, RCN1, RDH13, REEP5, RFC3, RFC4, RFC5, RHOA, RHOB, RHOC, RIDA, RING1, RNF126, RNF20, RNF40, RNMT, ROCK2, RPA1, RPP14, RPP38, RRAS, RRBP1, RRP12, RTCB, RTN3, RUFY1, S100A6, S100P, SAE1, SAR1A, SAR1B, SARNP, SART3, SCCPDH, SCP2, SCPEP1, SDE2, SDF2, SELENBP1, SEPTIN11, SEPTIN7, SEPTIN8, SF3A1, SF3B1, SF3B2, SF3B4, SF3B5, SFPQ, SFXN1, SGTA, SHC1, SLIRP, SMARCB1, SMARCE1, SMC1A, SMC2, SMC3, SMC4, SMU1, SND1, SNRPA, SNRPD1, SNRPD2, SNRPD3, SNX12, SNX3, SNX5, SPAG1, SPAG5, SPC24, SPCS2, SPTLC1, SQSTM1, SRA1, SRP14, SRP19, SRP54, SRPRB, SRRT, SRSF4, SRSF8, SRXN1, SSBP1, SSBP3, SSRP1, STIP1, STK24, STK26, STMN1, STRAP, STRBP, STRN, STX10, STX12, SUCLA2, SUGT1, SUMF2, SUMO1, SUMO3, SYK, SYMPK, TBCA, TBCB, TBCC, TBCE, TCEA1, TDO2, TFAM, TFRC, TIAL1, TIMM44, TIMM50, TIPRL, TJP2, TKT, TLN1, TMCO1, TMED9, TMEM200A, TMPO, TMX1, TNPO1, TOMM20, TOX4, TP53RK, TPD52L2, TPM2, TPM3, TPM4, TPR, TPT1, TPX2, TRIB1, TRIM28, TSFM, TSLIG3A, TSLIG3B, TSN, TSR1, TTC1, TTN, TUBA1B, TUBB2A, TUBB2B, TUBB6, TUFM, TWF1, TWF2, TXNL1, TXNRD1, TYMP, TYRP1, U2AF1, UBA1, UBAC1, UBE2I, UBE2K, UBE2M, UBE2N, UBE2T, UBL4A, UBL7, UBR7, UBXN1, UCHL5, UFD1, UGDH, UGP2, UNG, UQCR11, UQCRC1, UQCRC2, UQCRH, UQCRQ, USO1, VAMP3, VAMP8, VAPB, VASP, VBP1, VPS28, VTA1, WBP11, WDR70, WDR77, XPO1, XPO5, XRCC1, XRCC5, XRCC6, XRN2, XTBD1, YARS2, ZC3H4, ZCWPW2, ZFHX3, ZNRF2, ZPR1, ZWINT, ZYX
Column: pone.0058456.s006.xls-4_No_Change_in_any_condition-Unnamed_1

Genes (263): ABCD3, ACAP1, ACAT1, ACAT2, ACY1, AGBL1, AHSG, ALB, ALK, ANKMY1, ANKRD1, APIP, APOD, APOOL, ARG1, ARGLU1, ASTN2, ASXL3, ATAD1, BCL7B, BCLAF3, BRIP1, C8orf82, CAPNS1, CARHSP1, CCDC54, CD2AP, CD4, CDC42SE1, CDKN2AIP, CDON, CDT1, CELF1, CELF6, CEP78, CEP85, CHCHD7, CHSY3, CHTOP, CIAO3, CIZ1, CLPX, COIL, COL7A1, CRKL, CRY2, CSNK2A2, CSPG4, CSRP1, CSRP2, CYP2U1, DDI2, DDX3Y, DELE1, DMAC2L, DNAJB12, DNM1L, EFCC1, EHMT2, EIF3E, EIF4G3, ELL, EOLA1, EPS8L1, ERI1, ERLIN2, EXOC8, EXOG, EXOSC8, EYS, FAM117B, FAM13C, FAM170B, FAM76B, FANCA, FASTKD3, FBXO30, FER1L6, FLG2, FLII, FNTA, FRAS1, GAB1, GAB2, GADD45GIP1, GALM, GBE1, GLCE, GMIP, GNA14, GNE, GPKOW, GTSE1, GUCY1A1, GUCY2C, GUCY2F, H1-1, H3C15, HAND1, HBEGF, HEATR5B, HEXA, HGH1, HKDC1, HMGN2, HPCAL1, HRNR, HYI, IDH2, IFI30, IFIT3, IPO8, IRF3, ITGAV, ITPA, ITPR1, ITPRID1, KIF16B, KIF1A, LAMTOR2, LCMT1, LRRC14B, LRRTM4, LSM7, LZTS1, MAP3K6, MAPKBP1, MCM4, MLF2, MOV10L1, MT4, MTIF3, MTNAP1, MTX1, MYO1C, MYOC, NBAS, NCOA7, NDC80, NF2, NLRP2, NLRP5, NLRP6, NPPC, NPTN, NUDT2, NWD1, ODF2L, OR2T7, OSTF1, OTUD4, OXSR1, PACSIN2, PAFAH1B2, PDCD10, PDGFRB, PDZD8, PFKL, PGAP1, PGRMC2, PLAT, PLD1, PLP2, PLPBP, PNLIPRP2, POLR3F, POR, PPCDC, PPFIBP1, PPP1R11, PPP1R12A, PPP4R1, PPP6R1, PRMT5, PRP4K, PRPF40B, PRR11, PSMB7, PSMB9, PSME3IP1, PSMG2, PSPH, PTCHD3, PTGES2, PUM3, PUSL1, RAB11FIP1, RABEPK, RACGAP1, RBM41, RCC1L, RCCD1, RIC8A, RNF112, RNF2, RPAP1, RPAP2, RPL10L, RPLP1, RSF1, SCAMP2, SCAMP3, SCYL1, SDCBP, SEMG1, SEMG2, SEPHS1, SEPHS2, SERPINB5, SGTB, SHROOM3, SMG1, SNAP29, SNCAIP, SNW1, SNX6, SP110, SPRR2E, SPTBN2, SPTBN5, SREK1IP1, SRRM4, STOX2, SYNPO2, THEMIS, THOC1, THOP1, THTPA, THYN1, TNFSF12, TOLLIP, TOMM7, TPP2, TRIM60, TRIOBP, TRIP12, TSNAX, TSPYL1, TTC4, TTI2, TUBG1, UBE2E1, UBR4, UBR5, UBTF, UPF3A, USP9X, UTRN, UXS1, VASN, VPS35, WASL, WDR87, WNK1, WRAP53, WWP2, XIRP2, XRCC3, ZFAND4, ZIC4, ZNF329, ZNF878, ZRANB3
Column: pone.0058456.s006.xls-5_No_Quant_Data-Unnamed_1

Genes (244): ACIN1, AGGF1, ALYREF, AQR, ARGLU1, BAG2, BCAS2, BUB3, BUD13, BUD31, C9orf78, CACTIN, CCAR1, CCAR2, CCDC12, CD2BP2, CDC40, CDC5L, CDK10, CDK11A, CELF1, CFAP20, CHERP, CIRBP, CLNS1A, CRNKL1, CTNNBL1, CWC15, CWC22, CWC27, DDX17, DDX23, DDX39B, DDX3X, DDX41, DDX42, DDX46, DDX5, DHX15, DHX16, DHX35, DHX38, DHX57, DHX8, DHX9, DNAJC6, DNAJC8, EFTUD2, EIF4A3, ELAVL1, ESS2, FAM32A, FAM50A, FAM50B, FRA10AC1, FRG1, FUS, GPATCH1, GPKOW, HNRNPA0, HNRNPA1, HNRNPA2B1, HNRNPA3, HNRNPAB, HNRNPC, HNRNPD, HNRNPF, HNRNPH1, HNRNPH2, HNRNPH3, HNRNPK, HNRNPM, HNRNPR, HNRNPU, HNRNPUL1, HSPA1A, HSPA8, HSPB1, HTATSF1, IK, ILF2, ILF3, ISY1, JUP, KHDRBS1, KHDRBS3, KIN, LSM2, LSM3, LSM4, LSM5, LSM6, LSM7, LUC7L, MAGOH, MATR3, MFAP1, NAA38, NCBP1, NCBP2, NCBP3, NKAP, NOSIP, NRIP2, NSRP1, PABPC1, PAXBP1, PCBP1, PCBP2, PHF5A, PLRG1, PNN, PPIE, PPIG, PPIH, PPIL1, PPIL2, PPIL3, PPIL4, PPP1CA, PPP1R8, PPWD1, PQBP1, PRCC, PRMT5, PRP4K, PRPF18, PRPF19, PRPF3, PRPF31, PRPF38A, PRPF4, PRPF40A, PRPF6, PRPF8, PTBP1, PTBP2, PUF60, QKI, RACK1, RALY, RBBP6, RBFOX2, RBM10, RBM17, RBM22, RBM23, RBM25, RBM39, RBM4, RBM42, RBM5, RBM7, RBM8A, RBMX, RBMX2, RNF113A, RNPS1, SAP18, SAP30BP, SART1, SDE2, SEC31B, SF1, SF3A1, SF3A2, SF3A3, SF3B1, SF3B2, SF3B3, SF3B4, SF3B5, SF3B6, SLU7, SMN1, SMNDC1, SMU1, SNIP1, SNRNP200, SNRNP27, SNRNP40, SNRNP70, SNRPA, SNRPA1, SNRPB, SNRPB2, SNRPC, SNRPD1, SNRPD2, SNRPD3, SNRPE, SNRPF, SNRPG, SNU13, SNW1, SRPK1, SRPK2, SRRM1, SRRM2, SRRT, SRSF1, SRSF10, SRSF2, SRSF3, SRSF4, SRSF5, SRSF6, SRSF7, SRSF9, STEEP1, SUGP1, SYF2, SYNCRIP, TCERG1, TFIP11, THOC1, THOC2, THOC3, THOC5, THOC7, THRAP3, TOE1, TRA2A, TRA2B, TRIR, TTC14, TXNL4A, U2AF1, U2AF2, U2SURP, UBL5, USP39, WBP11, WDR77, WDR83, XAB2, YBX1, YBX3, YJU2B, ZC3H18, ZCCHC10, ZMAT2, ZNF207, ZNF830
Column: pone.0058456.s011.xls-Spliceosome-Unnamed_1
Caption: the 244 known splicing factors, we detected 72 core proteins and 65 non-core proteins (**Table S7**)  Splicing proteins down-regulated in S phase. (XLS)  Click here for additional data file

Genes (13): FIP1L1, H4C1, INTS14, LCP1, MARF1, MCL1, NID2, NUCKS1, PLIN2, PRSS3, PTK2, SRC, UBC
Column: pone.0058456.s007.xls-1_Increased_with_MG132-Unnamed_1
Caption: to untreated early-S phase and G2 cells, respectively (Figure 2B, E and F, and **Tables S3**)  Protein changes induced by MG132 added at the G1/S phase transition and harvested 2 hrs later in early S phase. (XLS)  Click here for additional data file

Genes (198): ABI1, ACBD3, ACOT8, ACTL8, ADGRG1, AKAP8, AKT2, ALDH16A1, ALKBH4, ALPI, ALYREF, APEX2, APOBEC3G, ASCC3, ATF1, AURKA, AURKB, BRCC3, BST2, C1QBP, CAND1, CCDC124, CCN1, CDCA5, CLPX, CLU, COPA, CRKL, CRLF1, CXorf38, CYRIB, DCD, DDAH1, DDB1, DDX18, DDX19B, DDX42, DDX47, DDX52, DDX56, DERA, DHX15, DMD, DOHH, DPH5, DPM1, DYNC1I2, EIF6, ENAM, ENO2, ERGIC1, ESYT1, ETFB, EXOSC3, FASN, FBL, GEMIN8, GGH, GLG1, GLMN, GLT8D1, GMPPA, GMPR2, GNAI1, GNL1, GNL3, GPD1, GPM6A, H2BC17, HARS2, HAX1, HEATR3, HEXA, HGH1, HLA-A, HNRNPM, HSD17B4, IARS2, IDH3G, IGFBP7, IKBIP, INTS9, IPO7, IRF2BP2, KIF2C, KIF5B, LEMD2, LGALS3BP, LIPT2, LMNA, LPCAT1, MAK16, MAOB, MAP2K2, MAPK3, MAPKAP1, MARCKS, MATR3, MBLAC2, METTL16, MLKL, MRGBP, MRI1, MRPL4, MTCH2, MTERF4, MTREX, MYBBP1A, NACC1, NADK2, NDRG1, NDUFV1, NGDN, NINL, NME7, NOC4L, NOL7, NOP56, NOP58, NOP9, NUMA1, NUP85, NXF1, OAT, P4HA2, PCOLCE, PDCD2L, PDCD6IP, PDHX, PDSS2, PELP1, PGK2, PIH1D1, PON2, PPM1F, PPP1CC, PPP2R1B, PPP2R5D, PPP2R5E, PRC1, PRORP, PRPF8, PSMB6, PSMF1, PTPN11, QDPR, RAB10, RAB18, RASGRF1, RBM14, RBM39, RCL1, RCN2, RDH11, RDH13, RMDN3, RNPEP, RNPS1, RRP1, RRP8, S100A9, SAMHD1, SARS2, SCFD1, SEPHS1, SLC12A9, SLC25A34, SLC25A6, SLU7, SNRNP200, SNTB2, SNX9, SRPRA, STX4, SULT1A3, SURF6, SYNPO2L, TANK, TBC1D13, TBCB, TMX4, TRIP6, TTC4, TUBAL3, TUBB2A, UBR7, UTP15, UTP18, WDR77, XPO1, XRCC1, XRN1, YARS2, YWHAB, YWHAH, ZNF428, ZPR1, ZRANB1
Column: pone.0058456.s007.xls-2_Decreased_with_MG132-Unnamed_1

Paper: PMC3592840 (part 1 of 3)
